Paper: PMC3250501
Source: Rummagene, which extracts columns of genes from supplementary tables. Genes are given as human symbols even where the study used another organism, and not in the table's order.

Column: pbio.1001229.s013.xls-nagnag_hg19_table-Unnamed_5
Caption: list of human genes containing alternative NAGNAGs, sorted by switch score, is provided in **Table S2**  Complete list of human genes containing alternatively spliced NAGNAGs, sorted by estimated switch score.(XLS)  Click here for additional data file
Genes (1628): IWS1, EP400, TGFA, PROX1, ZNF133, TMEM171, HEPH, PLCZ1, HSPB7, ZNF556, MIGA1, SYT5, PHF6, OS9, CORO6, ATP11A, WDR47, TAX1BP1, EIF4G3, CAMK2B, ATN1, MBTD1, CCN2, KMT2C, CELF3, CGNL1, ADGRG6, CDC16, IFFO1, NOL9, MEGF9, CES1, BPTF, RAB34, TTC29, ATXN7L1, MOK, PRKAG2, C6orf62, PRMT2, ELMO2, ARHGEF37, ENTREP3, EML3, MELTF, NCR1, CTBP1, EPB41L1, NPR3, SRSF11, TMEM25, TBATA, RAB14, AFDN, RBM26, GPR161, POLD3, SNX8, CDHR4, INPP5D, TNS4, SORCS2, KRT83, TRAPPC13, CFAP36, STX4, NOP16, ERCC5, HDGFL2, NUMA1, PLEKHB2, CACNB3, SEMA3B, SRSF5, WASHC4, FARSA, SYNJ2, HERC4, RIOX2, TUBGCP4, DOCK6, KIF7, MIER3, MCM6, PES1, PCTP, DNM2, DNMBP, RTF2, TBC1D5, DLG2, DOCK9, FRMD4A, SPMIP6, SMARCA4, TBKBP1, TNRC18, MTM1, PTPRE, SYN3, SUPT20H, CEP192, FBXO38, CNOT3, SMAGP, ITIH4, CBFB, PRUNE2, ANTXR2, MINDY1, CEP164, HMGA1, HDAC8, LLGL1, SMAD7, HAGHL, MCAM, ART5, EIF4ENIF1, SLC25A12, NCOA3, CSF3R, IGDCC4, DST, DPEP2, CTIF, XRN1, ARFRP1, TRIM2, CEACAM21, TLE5, SEPTIN8, VPS4A, UBXN11, PAN3, ZNF335, TSNARE1, EWSR1, PCNX3, ANKRD31, FST, AFTPH, EIF2B4, CPSF4, HEXIM2, FOXP4, GLCCI1, EPAS1, CGAS, GATAD2B, PLEKHH1, AFG2A, BBS9, CHRD, PTGS2, LDLRAD3, TRIP10, HLF, TCTN2, PXK, TDRD3, PTPRN, PPP1R12C, EYA1, GTF3C6, RASGRP2, TOR2A, ADCY7, TMEM138, DPH7, ASPH, CDC42BPG, MBD1, LRRC71, PIK3CD, OSMR, ARHGAP4, ANKZF1, PHB2, VIPR1, USP24, POLR3E, EPHB2, ANGPT2, UBR5, UBE2O, CAP1, CFAP410, RFXANK, GON4L, DYNC2LI1, POP5, TRAPPC1, TPGS2, CLPTM1L, WIPI1, TMC8, LIG1, ZNF521, TCF3, KCTD10, SCN5A, TMEM59, SLC49A3, HLTF, AFAP1L2, KALRN, ABCC9, GOSR2, RAP1GAP, CHCHD6, OGFRL1, CDK5RAP2, MSLN, CPSF1, ZNF566, LRBA, WDR11, TLE4, DPM1, FMNL3, NCOA1, CARMIL1, DCLK1, ABCB7, FBXW10, ZNF764, POMP, COPS6, MAN2B2, GMEB2, INTS10, BCL2L12, ENTPD6, PSD4, KIN, TBX22, HMG20B, RBMS1, THADA, WWC3, EBF1, UBR3, PRAP1, TRIP11, ARHGAP29, ING3, EGFL6, ELAVL2, TMEM131, RBM47, SGK2, ARHGEF10L, ANKHD1, MACO1, DMXL2, MAP4K4, LYRM7, SPATS2L, ERGIC3, NOP9, CDC25A, TTC13, LRRFIP2, ZCWPW1, CHD9, ITGAM, NPR1, LDB2, SIRAL1, PARD6A, SLC12A2, MPPE1, MTMR14, PATE3, TRAPPC2L, HUWE1, MXD1, SHANK2, TAF1C, RMC1, PTCD3, SRRT, DENND4A, ARNT, KIAA0232, NFRKB, MRPL4, PCSK6, MLST8, RAD21L1, C2CD2L, CAMK2D, NAA50, RNF31, PCBP2, DMD, ABI1, MYO18B, ANKRD13A, MEFV, CHFR, ATXN2L, HDAC10, MAP7D1, CPLANE1, TYK2, CARD10, DERL2, LYST, PPP6R2, CHRDL1, SIDT1, HOOK2, ZNF589, PCDH18, DBN1, CACNA1I, TRPV2, MAN1B1, KIT, STOML1, SH2B3, ALS2, COG3, PLEKHG2, SUN1, PREPL, CTSF, TRRAP, EBF3, THRAP3, ELP4, CCDC93, ELAVL3, SORT1, LETM1, C11orf68, DTNB, ZEB1, CCAR2, ABCC8, RUBCN, E2F5, RALGAPB, LPIN3, PDS5B, CIT, BCL11B, OAZ2, CORO7-PAM16, VASP, USP19, SRRM2, SELP, CEP250, RASGEF1B, SHROOM2, MAP2, SNF8, USP40, HSPG2, TOX3, ZNF568, TTK, DCAF4, FCN1, FOXRED1, ZNF780B, NAP1L4, NUMBL, TRIM55, LUC7L3, MLXIP, RAB3IL1, SPEN, NDST2, ARPP21, RBM27, CEP43, CD44, RGS16, SLC4A10, CARD11, BRPF1, USP11, DCTN2, TENT4A, PIGO, CC2D1A, DTNA, SPINK13, UNC13D, TMEM131L, HAND1, HAPLN1, VPS50, CASP10, SAAL1, INPPL1, SCO1, TP63, PTPN11, ATP13A2, RAB11FIP3, ADCY3, NCLN, ZFP30, TERF2, ADPGK, MYSM1, CRISPLD2, MTCL3, PDIA4, FAM170A, RCOR2, ZNF562, JAK1, ATF7IP, GNPAT, APOBEC3H, RBCK1, GGT5, RANBP9, OFD1, IYD, SLCO1C1, CD79B, PIBF1, XRCC1, CXXC1, ERCC2, TMIGD3, IPO8, EHBP1, ARID1B, FAM149A, RORA, IFT54, COG2, LEMD3, FRY, SPAST, EPHA3, SKIC3, SLC30A9, CLASP2, PPIL2, TUT4, TMCO6, FAM219B, DYNC1I1, FHIP2B, TMEM245, MTERF4, PTPRD, MRPS22, PLEKHA6, SLC12A3, ZZZ3, GATA3, AFF1, PDE4A, FBRSL1, SERHL2, SEC14L4, NPHP1, FNBP1, OXNAD1, TAFA1, TEX14, HAUS8, PIK3R5, SEC24B, DGKI, FAM133B, PCF11, SYBU, MED13L, NCOR1, CLK2, CBX7, MEI1, TSC2, ARMH4, SUCO, GLIS2, SNX31, RFC1, RGL3, IGF1R, CTF1, ZNF347, ZNF692, ADGRB1, LARP7, NF1, ITSN2, GAL3ST1, ACLY, DLST, ZNF7, RBM39, ETV6, USP4, DYSF, SPARC, STRN3, APBB2, ENPP4, PHPT1, LAMA2, MTR, KAT14, CES4A, SIPA1L2, STRIP1, RBM33, UBR4, CCDC69, PDE1A, STAMBP, PHRF1, PLCD3, MGRN1, SBF1, PIEZO1, NAB1, BICC1, EIF2B3, ICA1, WDR45, ADAM7, SMTN, ASH1L, ZFYVE27, CCN1, JMJD4, CIP2A, PRDM8, B4GALNT3, CEP295, SSX2IP, RIGI, PCGF3, CHURC1-FNTB, POLR1C, CNOT10, NDE1, MYO7A, NSF, CFLAR, HDAC5, OGFOD1, MYH10, MITF, DENND2C, SOX13, TNFRSF8, SBNO1, TRA2A, RNF19B, XPO5, NDC1, BAHD1, TRPM7, BMPR2, SNX15, PIK3C2B, ZNF277, AHI1, SCN1A, RERE, ASTN2, COMMD7, TRMT2A, CRTC3, EPN2, MRPS11, ZNF618, CDC27, CEP44, SLAMF6, AZIN1, RSF1, ADAMTSL5, CALD1, RBM42, TMEM53, ELAC2, S100PBP, TFCP2, MUS81, CDK12, LIMA1, P2RX5, COG7, ERBIN, MIOS, ZNF200, UBR1, DHRS7C, EEF1D, HAVCR2, IL15RA, C3orf38, NAA15, NRP1, RNF25, KIF13B, DRC11, LRRC45, MXD4, GABRA3, MRPS10, CLASP1, CRISPLD1, PPP3CB, RAPH1, AEN, MAP4K3, OGDHL, DDX54, RBBP6, NFKB1, NRDE2, EIF4G1, LILRB4, MSTO1, ATF6, WAC, ETV1, ALG8, RIPOR2, DCAF5, BOC, TMEM38B, ZNF780A, PLCB2, RHPN1, IRF4, LRATD1, ZZEF1, SIRAL2, CRACR2A, SMOC1, ZNF343, RASGRP3, CWF19L2, SESTD1, RBBP5, BMAL1, CAST, CNOT12, BRAT1, BBS7, PLEKHA7, MINK1, PRKACB, RSPO2, ANKS1A, GSPT1, SYNE1, TRAPPC12, NTHL1, KRABD3, WDR37, CNTN4, DDX3X, WNK2, TMPRSS3, HERC2, HAUS5, PNPLA4, AOX1, ABCG8, BAZ2A, TTN, ECHDC2, REPS1, PPFIBP1, ZNF419, PARP6, ITGAL, CIC, RIMS1, UBFD1, USP13, FUS, PHF21A, RUNDC3A, MROH5, HCST, ZDHHC12, PAX2, E4F1, ABL1, RAD51C, CEACAM19, AAMP, SULF2, PLCH1, PBRM1, CT55, ANO1, PIK3R2, TMEM234, ANKDD1A, IL18R1, NOM1, DNTTIP1, PAPOLG, BLTP1, PAN2, CYP4B1, DAZAP1, HAS1, UTRN, UNC80, PIAS2, ZNF510, FLII, PDCD11, COBLL1, MIDN, CLCNKB, LIAT1, STRN, NKAP, BCCIP, PITPNB, LSMEM2, DLG1, FOXM1, NELFCD, TMEM132A, JADE2, LAYN, CENPE, DUOX1, KMT2A, TNS1, IRAG1, AMDHD2, DCLK2, HEMK2, NCOA6, MRM3, ZC3H14, KIF3C, LYPLAL1, MARCHF10, CLU, INPP5E, THAP3, ANO5, DENND2A, USP34, ZFP37, CCM2L, TATDN3, PYCR1, EDEM3, ATP2A3, DLEC1, DERL3, ZMYM4, HS2ST1, SRRM1, ZNF189, SYCP2, DMBT1, DDX3Y, LILRB3, GBF1, PKP4, STON1-GTF2A1L, WDR38, ZFP64, RBMS3, SIPA1L3, ST3GAL4, NCOR2, PPP1R3F, ESRRA, MACROH2A1, PRXL2B, VAMP4, DGCR8, TNPO3, SREK1, VIP, CEP350, WDTC1, ZNF431, PUF60, WHAMM, SYTL2, TCF4, COL8A1, CELF1, GIGYF1, SH2D2A, RC3H1, FKBP7, FSD1L, PLIN4, SIL1, CCDC190, ZNF513, MUTYH, TGFBR3, LILRB5, GRAMD2B, ANKS1B, LRPPRC, SLF2, INF2, CTTNBP2, ABI3, MAPK8IP3, SCML1, SPPL2B, MARK4, CTDSP1, GRIN1, MT1G, FBXO31, GCGR, LARS1, HTT, CCDC181, PKD2, DGKZ, SCFD1, SCG5, KDM5C, GABPB1, REV1, INTS14, PPP6R1, MYO10, SERINC4, SYN1, PTPRK, FBXL5, CFAP20DC, RAPGEF1, DGKG, ARHGAP5, TNFRSF25, NEURL4, CLEC4M, BTG3, FAM3D, EIF5B, PUM1, BEND7, MLXIPL, ARFGEF2, LILRB1, NR6A1, LZTR1, DPYSL4, LRP2BP, ADCYAP1R1, AGXT2, DBNL, CDO1, CCDC88A, SLC34A2, PLIN3, SRPK1, MIER1, ATRIP, COL18A1, ATRX, AAK1, ZNF777, MED24, NLRP6, PATL1, FXR2, SKAP1, UBE4B, ZNF512, TCF7L1, LAS1L, KHDC4, ING5, MINDY2, LSR, SOX6, KCTD7, PRUNE1, SCAF4, CARD8, CRELD2, HMBOX1, MARF1, TAF1, SEC16A, ITGAV, ZMAT3, TFDP2, SSH2, PCGF5, METAP2, CNOT1, PTAR1, USP30, CEP131, GOT1L1, TMEM94, APPL2, DDX39A, TCOF1, PCNX1, APOL3, FOXP1, MAGI1, GAB3, CCDC85C, FANCE, ANK1, HEPACAM, RNF122, PLXNB1, METTL9, FAM3A, CRBN, FANCI, TMEM268, ALKAL2, ITK, PABIR2, FRYL, HIPK2, CKAP2, OSBPL11, DAAM1, AGO4, FAM120A, BLTP2, ACSM3, HIPK1, OLFML2B, HOXB8, NPHP3, TMEM71, TRAM1, MARK1, CACNA1A, TPCN2, AP2A2, TTC31, PARD3, GIGYF2, RPGRIP1, ZNF852, UBAP2L, RBBP8, IPCEF1, ROS1, FGFR3, HECW1, FBF1, SAMD3, MIB2, RAD23A, BCAP29, NPHP4, SF3B2, ARHGEF2, HECTD2, ANKS6, TBC1D16, BCKDHA, OBSCN, RGS14, SLC13A4, SAP130, ILF3, USP47, HIF1A, CELF4, ZC3H11D, SPI1, ANK3, HERPUD1, NEMP1, ARID1A, WASF1, NKTR, NECTIN4, EFCC1, ARHGEF19, MYC, EHF, CNTROB, FKBP8, FAM221A, UAP1, CUL9, CTCFL, INO80, USP36, PLA2G12B, SECISBP2, CPSF6, ANKRD27, CD247, SEMA5A, SCEL, NLRC5, MARK2, NOX4, DENND6A, FUZ, GAB4, DRAM1, AUP1, KIF21B, INSR, ZBED11, LETMD1, HSD17B12, ZNF746, TPCN1, TTC21B, PHF20L1, HR, ARHGEF17, MFAP2, ARHGAP33, WWP1, ADAP1, FUBP3, DNAJC4, BLOC1S2, VPS9D1, ZNF875, UCKL1, HOXD8, EVA1C, SGPL1, PRRC2C, LEP, WDR90, SLC26A6, CHD4, EPHA5, NAT9, CCDC198, PLEKHA4, FXYD6, RNPC3, ZNF540, NUP214, NYAP1, SLC4A3, TOP6BL, KATNAL2, HCK, ORC3, CDK8, MYO9A, TAF7L, ACTR5, BCKDHB, EXTL2, ZNF276, PRKCSH, PLCG1, FLYWCH1, ZNF554, BOD1L1, CPNE5, AFF3, PITPNM1, LIMCH1, ARHGEF10, MYO9B, CFAP70, RIC1, CRAMP1, SZRD1, TANK, TBX4, VRK1, CBX5, CDV3, RBFOX2, RNF40, CAPRIN2, RPS6KA4, TANC1, RHOT2, C2CD5, CCDC138, CIITA, PHIP, SMARCC2, RPL22L1, WHRN, WDR27, E2F6, CCDC62, PQBP1, HSP90AA1, LY86, FOCAD, PTPN23, SRCAP, GDPD5, BSPRY, SGSM3, ZNF555, CYP3A4, TMEM87A, HYOU1, RNF111, HCFC1, SPDYA, CHD3, PPIP5K2, TOR1AIP1, SNX14, PAX8, CRISP1, C12orf43, FAM13C, MTHFSD, OSBP2, UNC79, NUB1, SEC24D, ZNF662, EPO, NCAM1, PTN, STAG3, CDC45, SIRPD, CEP85, YEATS2, SLC8A3, FAM219A, RPUSD4, ZFP69, PRRG2, ADAM15, PRPF4, GPS1, NLRP12, NUP160, MKLN1, ABLIM2, WNK1, ENOSF1, GYG2, ANKRD26, RASAL1, SH2D3A, PRPH, GEMIN5, CDCA7L, ZNF18, GOLGB1, ABI3BP, CBFA2T2, SYNE2, RPS6KA3, HEATR5B, ZNF444, UTP20, SCYL1, TGFB1, C8orf33, IRF7, G6PD, ZKSCAN7, DDX46, CBLL1, NEO1, RBM5, MTSS1, DPP4, ABCA13, TRAPPC8, HELZ, ZPBP, ZSCAN18, DMAP1, CACNA1B, TCF12, ZNF23, ZNRD2, PCBP3, LRIF1, SUGT1, RPL5, OTUD5, ERAL1, SETDB1, SNTA1, MYCBPAP, SNX22, EIF2AK1, MYRF, HECTD4, LAT, ZNF45, SDCBP, MECOM, SMARCC1, PPFIA2, SCRIB, PRKD3, REPS2, GPHN, AIRIM, TIGIT, ZFP14, ROCK1, GREB1L, BRD3, KCNH8, SEL1L2, APLP1, KRABD4, STAB1, HID1, USP48, PARP16, SMIM26, NHERF4, ZFP1, PRIMPOL, ABHD6, LTO1, PABPC1L, EVPL, MOB1A, PTBP2, SLC38A12, RALB, WDR4, MTA3, ARHGAP25, C14orf39, QKI, MAP7D3, TTLL5, PNPLA6, TNFRSF1B, PRPF40B, EMC1, REV3L, SMG1, UNC13B, ASXL1, ANKRD17, ELL, GAREM1, ZNF185, FSAF1, PPFIA1, KIDINS220, CRIM1, ZNF607, TBC1D31, MORF4L1, PCDH17, DYM, TSC1, CCDC117, EML2, DMRT1, CARD6, ARHGAP6, TRPT1, APC2, CCNA1, EPB41L5, MROH2A, FHOD1, EXOC6, CTDSPL2, CACNA1C, NUCKS1, UBR2, CDK13, PDE4DIP, LPIN1, MRE11, STYX, PHF2, PAM, TIMM10B, TMEM156, IL34, DALRD3, PCDH19, GREB1, WNK4, TACC1, MRPL52, DDX60L, METAP1, NDUFA3, ZSCAN20, NPTXR, USP9X, MAST2, LLGL2, PPP2R2A, FUBP1, MTHFD1L, MDN1, KHK, ZBBX, CECR2, PDK2, FKTN, GIT2, UBA3, TNNT2, GATAD2A, ANP32E, TBC1D9B, RYR2, ADCY10, SUSD1, INTS1, IL17RC, GALNT1, MAGI3, FGF1, MYLK, SLC39A12, RPGR, QPRT, CCDC159, ADPRS, ZNF462, ARHGEF40, SEC23IP, PKNOX1, RGS20, XDH, CASKIN2, RHOBTB3, EPN1, MBIP, PCM1, PXMP2, IL16, SAFB, FDXR, SHKBP1, SCAP, EPG5, RNF220, KATNB1, MARS1, PER3, SEZ6L, MAST3, CCL20, ARID5A, CDK5RAP1, FCRL1, NXF1, COL6A3, RUNDC1, NFAT5, SCUBE2, SCOC, LAIR1, XPO6, ANKRD18A, ULK4, TOM1L2, C19orf47, IPO11, PHLDB1, KIAA1217, SYVN1, MMS19, PLAAT5, TBC1D10A, ADGRF5, PDE6B, PTPN13, FGD5, FLT4, AHCYL2, PPP1R12B, DNAAF9, NRG3, LILRB2, HERC1, ZNF418, TTYH1, MDFIC, PODXL, HFM1, ING4, PDE8B, LGALS12, RIC3, NSUN6, CACNA2D2, NUSAP1, MAP9, PACS2, CEP78, KIF19, CRACDL, TCFL5, ALAS1, SMARCA2, ERBB2, WFDC1, USP16, CSNK1G3, TRDN, NARS1, ATP6V0A1, NFKB2, ZNF282, IFT140, LTBP1, REPIN1, MBD6, C4BPB, PPM1A, IMMT, FHAD1, LRRC34, CDAN1, CATSPERT, PTK2, FAM76B, BDP1, INTS9, SRPK3, RBFOX3, CCDC81, MDH1B, CEP112, TLE1, PAPOLA, RSRC2, CMSS1, CHTOP, ACIN1, PIP5K1A, EPB41, OPCML, COX18, UCHL5, UQCR10, IFT122, SLC44A3, PASD1, NOLC1, LMNB2, VAV2, PSMD9, C15orf40, ZNF844, CPNE2, IQCH, CXXC5, CREB3L3, ARHGEF11, BRF1, CTNND1, LARP4, GRK2, PGF, ZNF782, BAIAP2, BAG3, ULK3, EVC, COMMD6, SYTL3, KLRD1, ALKBH3, ZNF346, CCDC83, KDM1B, HMGN5, RIPOR1, CREB5, PDRG1, ARHGAP45, UQCRC1, KLKB1, MILR1, ZNF846, SCUBE3, RBFOX1, EML5, ZC3H13, ADAP2, JMJD6, FGD3, CD96, DYRK4, GUCD1, FAT4, TYROBP, RNF6, BRD9, KCNMA1, ZEB2, WWC1, MED12, RFX4, PCNP, GATA4, MYRIP, RABL6, CEP70, ZFP91, TTLL3, SCAF8, MBD4, NRAP, GRIN2C, USH1C, ACBD4, ZNF212, PAK1IP1, DPEP3, SEC16B, SEC31B, ZNF140, AKAP13, EDN1, ADM, ICOS, NCAPH2, FAM53C, TMEM183A, SETD5, TMEM213, TARBP1, WDR26, CCDC18, EHD1, TTF2, CASP4, SIN3A, MAPK8IP2, BRCA1, R3HDM1, C1orf54, ANAPC4, MTUS2, AMOTL2, PSEN2, ABI2, ACTN1, TEX55, ADA, OTUD4, SYTL5, ADGRB2, ZFHX3, SORBS3, LMNTD2, NFX1, LRP5, KIF17, SH3GL1, SLTM, SEPTIN7, VPS13D, PRDM16, TACC2, CHD7, PIH1D1, ARGLU1, BCL7C, CYYR1, DHDDS, WDR70, ZNF143, NKAPD1, TSPAN33, ZNF76, WASHC3, DPH5, TCEA2, KLC4, ZRANB3, SLC12A7, ANKFY1, CLCNKA, WDR31, PTPN7, IRX6, ARMC9, CD6, RAP1GDS1, CCDC24, ZFPM2, GALNT11, CAMK1, ADAM33, CCT3, SLC38A10, MASTL, DNAAF3, TENM3, HEATR5A, HSD17B1, TIA1, RFTN2, TIMM44, FBXO11, ZMYND11, CLUH

Column: pbio.1001229.s013.xls-nagnag_hg19_table-Unnamed_6
Genes (1628): GIGYF1, MIDN, RAB34, ING3, MAN1B1, ZFYVE27, APC2, CFAP36, SIPA1L2, PPP1R12C, PNPLA6, NSUN6, MTCL3, UBR3, RHOT2, TMEM71, EWSR1, TENT4A, VPS50, MAP4K4, TCF12, PAX8, CTCFL, FRYL, ITGAM, CTIF, TMEM53, FNBP1, ORC3, RNF111, LILRB3, ZMAT3, PRUNE1, C19orf47, PHB2, TDRD3, IWS1, DST, FHAD1, MDFIC, FBXO11, DMRT1, RBM27, ACLY, CALD1, GRK2, SPI1, PRRC2C, LIAT1, LRRFIP2, SNX8, BCKDHA, IRAG1, TACC1, CHD4, CYP4B1, TMEM156, IQCH, TGFB1, INTS9, EVPL, NPHP4, DNM2, SORT1, MAP7D3, STYX, EDEM3, FGF1, GON4L, ADM, CASP10, DDX3Y, RAD23A, MEI1, ROS1, ACIN1, EPB41, SPDYA, ZNF200, TMEM183A, SYVN1, SEC16A, ATF7IP, ANO5, TNFRSF8, PIP5K1A, BPTF, GRAMD2B, USP40, LTBP1, DCLK2, TRIM55, GREB1, EPB41L1, SULF2, ALG8, CEP192, SLTM, SLCO1C1, CCDC24, MAP9, FAM53C, NFKB1, LUC7L3, NAB1, COPS6, ADORA3, ARMC9, IPCEF1, RFXANK, PCDH17, ZFP14, ZEB1, GOSR2, ICA1, PPFIBP1, LARS1, PPIL2, ELAC2, MILR1, AFG2A, PRPF40B, C3orf38, VAV2, CNOT1, ELMO2, WASF1, PDIA4, TP63, WNK1, HEATR5A, HUWE1, ZNF418, ERCC5, CIITA, PNPLA4, NCR1, TIMM44, SMARCC1, VIP, PPFIA2, CD247, USP9X, PTGS2, TARBP1, NPR3, CCDC93, ZMYND11, MECOM, DLG2, SEC24D, SLC30A9, MSLN, ATN1, HAUS5, HEPH, TRAPPC12, FCRL1, UTRN, SAFB, EVC, FDXR, RALB, TMEM59, ATF6, TNFRSF1B, ROCK1, IL17RC, TNPO3, EIF5B, ABI2, MBD6, CTNND1, HLF, OGFOD1, QKI, HERC2, CARMIL1, FLII, AUP1, MED24, PIK3C2B, HIPK2, HLTF, OPCML, PPP2R2A, KLRD1, UBR1, INPPL1, MRPL52, HERPUD1, FXYD6, ZNF513, ARID5A, CCDC190, GATA3, OAZ2, PRKACB, PROX1, INTS1, MAP7D1, MYRF, JAK1, DMXL2, ZNF23, ENPP4, HTT, LIMCH1, TAFA1, GDF10, OGDHL, EPO, USP48, RNF122, KRABD4, ZNF462, NSF, RBBP8, GRIN1, TNS4, NUCKS1, ITGAL, PTPRE, TBC1D10A, PAX2, PTPN13, MLST8, DYNC1I1, HMG20B, CDO1, GCGR, APLP1, COL8A1, ZNF780B, PTK2, TANK, AEN, NOLC1, TRIP10, ZNF343, TATDN3, FAM170A, AFTPH, KMT2C, FST, IFT54, KLC4, FKBP8, RNF220, CAPRIN2, SETD5, TRAPPC13, ERGIC3, MARK4, TTK, FXR2, WHRN, BCL7C, PIK3CD, VIPR1, CAP1, SYBU, C12orf43, HEMK2, GPHN, ARHGEF17, ZNF662, LETMD1, RAB14, CCDC181, SPMIP6, RUNDC3A, PSD4, RABL6, MPPE1, SLC12A2, MIGA1, ARHGAP45, ZNF589, ELAVL2, EIF2AK1, AHCYL2, STAMBP, RFC1, LRRC45, GSPT1, ADA, EPHB2, TRA2A, MFAP2, ULK4, HS2ST1, SPEN, TPCN2, ZNF568, DYM, MROH2A, RPS6KA4, CEP164, HAS1, ABI3, LZTR1, HDAC5, IRF4, ZDHHC12, PLEKHG2, LMNB2, TRRAP, CDK5RAP1, PTPRD, ART5, GATAD2A, NRAP, CEP70, OSMR, CPSF1, SIRAL2, CECR2, LTO1, ELAVL3, PITPNB, INF2, SLC12A3, EIF4G3, PAM, XDH, LGALS12, ICOS, ANTXR2, RPGRIP1, PLXNB1, SEC14L4, KALRN, IL15RA, SUSD1, CAST, APOL3, RORA, PDE4A, PARP16, ARHGAP5, CDC25A, KDM1B, LARP4, KDM5C, SNX14, ASPH, ARHGEF2, SNTA1, GATA4, FAM219A, NLRP6, DMAP1, ZC3H13, XRN1, KATNB1, FHIP2B, ATXN2L, SLC26A6, PUF60, LRP2BP, DBNL, ZKSCAN7, SMARCA2, MSTO1, TMEM171, EFCC1, SBNO1, CFAP70, PRRC2B, DLST, RPL5, RBMS3, SCFD1, GDPD5, SIRPD, SLC38A10, EML2, CDV3, C14orf39, PCDH18, PAN3, RIMS1, MARF1, AP2A2, ZNF764, SRPK1, INPP5E, TGFBR3, RCOR2, FBF1, CES1, CDCA7L, CCDC83, SRPK3, GTF2I, TMEM132A, PIH1D1, MBD4, XPO5, TTC21B, LILRB2, FHOD1, CACNA1C, LILRB1, ERBB2, ZNF133, CDC16, MBIP, CARD6, ANKHD1, NCAPH2, TSC2, DPYSL4, ZNF185, CHFR, DOCK6, AMOTL2, TLE1, PCF11, SERINC4, PITPNM1, TRPV2, SH2B3, PCSK6, ZZEF1, SRSF5, PSEN2, SGSM3, DPEP2, PTAR1, ABI1, MKLN1, SYN3, CEACAM19, SCUBE2, RNF19B, ARFRP1, CARD10, TBC1D16, ADAM33, PCGF5, HEXIM2, NCOR2, UBA3, AOX1, AMDHD2, CCDC69, ITK, TYROBP, RNF6, CD96, DGKZ, CCT3, S100PBP, CPNE5, KIDINS220, CPSF6, SLC38A12, HMBOX1, DNTTIP1, CUX1, CBFB, CAMK2B, LILRB5, SLC44A3, OXNAD1, GUCD1, CACNA1B, HYOU1, BCKDHB, SORCS2, UTP20, CNOT3, PPP6R2, PKP4, UNC13D, COG3, DCAF4, SMTN, ZNF554, LRBA, MYO7A, UBE4B, ERBIN, ZNRD2, SRRM2, HSP90AA1, WWP1, MTUS2, UQCR10, KIF3C, SELP, MBTD1, NELFCD, DNAAF3, HAGHL, TRIM2, CEP85, CIC, OLFML2B, KIF21B, C1orf54, HAPLN1, RUBCN, HECTD4, SYNJ2, MEFV, MITF, AGXT2, DLG1, TAF7L, PTBP2, ARID1B, FANCE, ARHGEF19, OSBPL11, BCL11B, NECTIN4, TTC29, RBBP5, CELF1, ABLIM2, MAGI3, TCFL5, WWC1, LRIF1, CTSF, TRAPPC1, FBXO31, RFX4, PAPOLG, BAHD1, RC3H1, UBE2O, TLE4, MAST3, E4F1, BTG3, HEPACAM, RBFOX2, XRCC1, DPEP3, NDE1, TFDP2, GPR161, SIPA1L3, ARMH4, MASTL, CCAR2, PRRG2, ARPP21, HMGN5, MAGI1, ENTREP3, MINK1, LAMA2, TOR2A, ZNF431, ZNF510, SYTL2, MRPL4, FKTN, CLEC4M, PLCD3, MOB1A, MEGF9, CDK5RAP2, ARHGEF10, ZNF347, EGFL6, CAMK1, TNFRSF25, PDE6B, ARGLU1, USP16, SPAST, PLEKHA7, AKAP13, MAP4K3, DPH5, MINDY1, MED13L, MAPK8IP3, PPIP5K2, ADCY3, YEATS2, KLKB1, MLXIP, CORO7, XPO6, SHANK2, PER3, DERL2, TOX3, CRELD2, TANC1, NPHP3, CLK2, CGAS, ZFP37, CSNK1G3, ABI3BP, ALS2, EML3, PHF20L1, CBX7, NUB1, MUS81, UAP1, TNRC18, PRIMPOL, RSPO2, BDP1, NLRP12, PARD3, DPH7, SIN3A, POMP, ZNF875, ACBD4, SCAP, TTYH1, RANBP9, HOXB8, ZNF618, TIA1, FSD1L, HSD17B12, REV1, ANKRD13A, MYO9A, TEX55, AZIN1, CEP44, MLLT6, PIAS2, ASTN2, LPIN3, CCDC85C, PRKCSH, SH3GL1, ARHGEF37, REV3L, DYSF, PLA2G12B, NCLN, EIF2B4, LETM1, CARD8, BBS7, FLYWCH1, MRE11, RGL3, DRC11, MYSM1, CRACDL, ANKS1A, ANKRD27, GLCCI1, FOCAD, MTSS1, LSR, SCEL, NCAM1, CIP2A, DERL3, PYCR1, ATP6V0A1, DHDDS, DENND2A, KCNMA1, METAP2, SLC4A3, PHF6, SAMD3, SETDB1, PTPN11, MACROH2A1, MBD1, SEZ6L, GOLGB1, MXD4, HCST, CTDSPL2, ANKS1B, SSH2, MTA3, TYK2, WDR47, PGF, CRAMP1, TMEM131, CENPE, USP4, TTLL3, VRK1, FAM13C, WNK2, PLCZ1, CREB5, CEP112, LAYN, PLCH1, OSBP2, RAB3IL1, CRACR2A, OTUD5, LYRM7, EDN1, CXXC1, PCTP, CMSS1, CSF3R, PARD6A, MTMR14, CRISPLD2, LPIN1, SGPL1, GTF3C6, EPG5, RAP1GDS1, POLR1C, CLU, RPL22L1, SNF8, TRDN, SHKBP1, ZNF521, ADCYAP1R1, DDX54, IL16, INO80, PCNX3, RBMS1, C2CD2L, GYG2, ACSM3, SEC24B, ENOSF1, ZNF18, MYO18B, BICC1, RBM26, ABCA13, IL34, CACNA2D2, AFDN, ZBBX, WDR37, CNOT10, PAN2, NKAP, RAD21L1, CD44, SMARCC2, GBF1, UBR2, ASH1L, FUBP1, CHRD, ZSCAN20, VPS9D1, DBN1, VPS13D, PDE4DIP, STRIP1, PRMT2, MGRN1, FAM149A, PTCD3, TUBGCP5, SSX2IP, SORBS3, HSD17B1, TCTN2, ADGRB2, DGKG, C11orf68, INTS14, UBR5, FLT4, ADGRF5, RPUSD4, GATAD2B, COX18, PGAM5, CD6, SYNE2, CAMK2D, GALNT11, BOD1L1, NEO1, PXK, ULK3, SEMA5A, ZNF562, MINDY2, PHIP, ITSN2, RBBP6, ETV1, SIRAL1, IFT122, HAND1, CHCHD6, DDX60L, SCRIB, PDS5B, CDAN1, CACNA1I, VASP, LILRB4, TUBGCP4, NUMA1, BCCIP, SYT5, ENTPD6, SLC12A7, CBLL1, FOXM1, CDK13, COBLL1, CDK8, CT55, ATRIP, TOP6BL, RIGI, HOXD8, ZFP30, EVA1C, NPHP1, ZNF844, TMEM234, ARFGEF2, CDK12, APBB2, GRIN2C, CHD9, SLC39A12, WDTC1, BRD9, ABCC8, VAMP4, MLXIPL, PIK3R2, APOBEC3H, POLR3E, SAP130, CACNA1A, ATP11A, ARHGAP4, CDC42BPG, EPB41L5, UCKL1, BRPF1, ERCC2, LRPPRC, CPLANE1, APPL2, NCOA6, CHRDL1, CELF4, SH2D2A, TBATA, TBX22, PKNOX1, GAL3ST1, CXXC5, NF1, TMCO6, PSMD9, DTNB, TIMM10B, BRD3, ZNF607, NFAT5, CCM2L, TBKBP1, DNMBP, CNTROB, CLCNKB, NCOR1, PPP6R1, NAA15, TCF3, NXF1, CATSPERT, DAZAP1, SIDT1, TAX1BP1, RNPC3, ARHGAP6, CCDC88A, AAK1, LEMD3, SPATS2L, PRPH, ZNF282, PHF2, NOX4, MIOS, DDX3X, GLIS2, C2CD5, ALAS1, STAG3, MYH10, ACTN1, ANO1, SCN1A, RYR2, LAS1L, SLF2, MIER3, PLEKHH1, IMMT, MAP2, PARP6, PUM1, CES4A, TTC13, CBFA2T2, RBM5, ZNF444, SYNRG, HMGA1, SLAMF6, KMT2A, CFLAR, RSRC2, PIGO, USP47, KCTD7, GNPAT, PLEKHB2, DCAF5, NYAP1, TRPM7, DPM1, KATNAL2, EML5, USP11, SH2D3A, PPM1A, EXTL2, MELTF, NBPF10, DLEC1, GABPB1, GIT2, UBAP2L, ZNF212, ZNF335, TMEM38B, C15orf40, GPS1, EPN2, PLCB2, ERAL1, DMBT1, WWC3, CFAP20DC, LRRC71, MYO9B, SEMA3B, WDR38, TGFA, RBM33, EYA1, SYN1, NCOA3, DGKI, FRMD4A, PBRM1, BAZ2A, NCOA1, COG2, NFKB2, HAUS8, RBM42, TTC31, DENND4A, CCDC198, RUNDC1, EHBP1, BRF1, PRXL2B, FOXP4, FARSA, DAAM1, MAPK8IP2, JMJD4, CHTOP, SIL1, NDC1, BRAT1, ZCWPW1, ZFHX3, THAP3, EPN1, CHD7, BMPR2, HERC1, MYO15B, CWF19L2, LSMEM2, FAM120A, IPO8, GREB1L, TMPRSS3, CTTNBP2, ADGRB1, DCLK1, STON1-GTF2A1L, PCNP, MICAL3, MORF4L1, MIB2, CACNB3, MYO10, ESRRA, KIF7, G6PD, ZNF512, NOP16, ELP4, NTHL1, KIT, TERF2, WDR4, TRPT1, ARHGEF10L, STOML1, COMMD6, TTLL5, WDR90, SZRD1, ECHDC2, NRP1, CFAP410, ANKFY1, SPINK13, PTPRK, HAVCR2, E2F6, RTF2, HIF1A, HDAC10, PATL1, RHOBTB3, ZNF852, COL6A3, RAPH1, ZFP69, MIER1, METAP1, NR6A1, AIRIM, KCTD10, ZNF540, SBF1, SMOC1, CCL20, ZNF7, FAT4, HERC4, KRT83, NOM1, ITGAV, AFAP1L2, USP13, ZNF846, SECISBP2, CIT, DTNA, FAM3A, PHPT1, ZNF555, WDR26, BLTP2, ZNF780A, ZEB2, OFD1, NUP214, ANKRD18A, THADA, ZNF566, TBX4, ADGRG6, RERE, HSPG2, TOR1AIP1, UNC80, FAM3D, MYLK, RGS16, DYRK4, SMARCA4, MRPS22, FBXO38, TMEM268, COG7, NPR1, CEP43, PCBP3, FGFR3, RAPGEF1, NUP160, MTR, GEMIN5, BLTP1, CRISP1, MRPS11, WASHC4, NUMBL, PACS2, RIC1, CDHR4, CDC45, NDST2, EMC1, LIG1, ADCY7, CTBP1, TBC1D9B, SDCBP, TMEM94, SRSF11, MMS19, OGFRL1, ADCY10, HEATR5B, CLCNKA, DYNC2LI1, CEP78, SLC4A10, SERHL2, TSPAN33, ADAP2, MDN1, CKAP2, RASGRP3, UCHL5, FAM76B, MTM1, ELL, DGCR8, SCAF8, WDR27, BBS9, CNTN4, CARD11, RAP1GAP, FMNL3, HR, PRPF4, TNNT2, PLIN3, ING4, PCDH19, CYP3A4, ANK3, CCN1, TRIP11, SLC34A2, ARHGAP25, VPS4A, RASGRP2, INPP5D, DDX46, LLGL1, DHRS7C, TPGS2, RIPOR2, ADAMTSL5, RFTN2, LRP5, AAMP, PIBF1, EHD1, USH1C, POLD3, RBFOX3, SMAGP, MARK2, SCN5A, ADAM15, RNF40, COL18A1, WDR11, NOP9, MAST2, IYD, NUSAP1, CASKIN2, C6orf62, WHAMM, MED12, CD79B, KRABD3, FGD5, INSR, MUTYH, MACO1, RBCK1, EEF1D, ANKRD26, AGO4, TCOF1, SCYL1, DALRD3, ZNF746, LLGL2, PCGF3, GABRA3, TACC2, SUGT1, PIEZO1, ZFP1, PTN, TMEM87A, WDR70, ADAP1, AFF1, CC2D1A, C4BPB, COMMD7, HECTD2, PRKD3, FRY, SEL1L2, SLC25A12, NHERF4, LAIR1, NARS1, DENND2C, ABHD6, TIGIT, REPS2, CCNA1, FAM219B, TMEM213, NAP1L4, SLC49A3, MTERF4, CRTC3, ETV6, ZNF189, HDAC8, PCBP2, SYTL5, ZRANB3, SYCP2, CASP4, ATXN7L1, CPNE2, AFF3, CLASP1, TSNARE1, PTPN23, ANK1, DMD, SEC23IP, TSC1, RNF31, PREPL, CRISPLD1, SNX22, ZFP64, PRDM16, KIAA0232, FAM221A, LIMA1, TBC1D31, JADE2, CCN2, ZC3H11D, LMNTD2, C8orf33, ANKZF1, BOC, HIPK1, CCDC62, ZNF556, SCML1, SCO1, KHDC4, MTHFSD, SF3B2, EHF, USP24, RASGEF1B, IRX6, CEP350, PLCG1, FAM133B, ZC3H14, LYST, ANKS6, CDC27, ZNF419, CBX5, TCEA2, CCDC159, ADPRS, STRN3, LYPLAL1, EBF1, REPIN1, OS9, NDUFA3, PHLDB1, ZNF777, ZNF140, RBFOX1, NRG3, ANKRD31, FUZ, CGNL1, MXD1, ALKAL2, DUOX1, KIF17, CEP250, CORO6, CLASP2, RIOX2, NEMP1, GIGYF2, TMEM138, PCGF2, B4GALNT3, BLOC1S2, SYNE1, PRAP1, MRPL46, RIPOR1, ARHGAP29, GGT5, CRBN, PQBP1, SUCO, MT1G, SAAL1, SCOC, NFRKB, METTL9, USP30, TAF1C, CCDC117, TTF2, FBRSL1, ZNF45, TUT4, PODXL, ZNF276, KIN, USP19, ZNF143, LDB2, WASHC3, LDLRAD3, NKTR, LARP7, WIPI1, ADAM7, FBXL5, WDR31, PLEKHA6, WDR45, LRRC34, DPP4, TBC1D5, TOM1L2, WFDC1, UBXN11, RHPN1, INTS10, SRRM1, SKAP1, PLAAT5, ARHGEF40, E2F5, TRMT2A, ILF3, USP34, BRCA1, FOXP1, ABL1, DDX39A, TRAPPC2L, ALKBH3, PHF21A, CEP295, STRN, CREB3L3, ZPBP, ANKDD1A, UBFD1, GMEB2, PLIN4, KIAA1217, NFX1, SREK1, IPO11, PPP1R3F, CELF3, PPP3CB, TTN, HCFC1, THRAP3, NRDE2, ZNF277, GAB3, DRAM1, USP36, CTDSP1, FBXW10, TMEM131L, EXOC6, JMJD6, HFM1, ANGPT2, SCG5, SGK2, ANP32E, ING5, IL18R1, KIF19, KHK, PDCD11, PRDM8, ASXL1, PKD2, KCNH8, SKIC3, PAK1IP1, NAT9, HECW1, DNAAF9, SNX31, GAREM1, PDK2, ZMYM4, BAIAP2, LEP, HOOK2, ARNT, EIF2B3, RASAL1, AHI1, ZBED11, HCK, PAPOLA, DOCK9, PDRG1, NOL9, PDE1A, ABCC9, PTPRN, NAA50, MRM3, ABCG8, PPFIA1, ZFPM2, MTHFD1L, TLE5, ZNF692, TCF7L1, SEC31B, UQCRC1, CCDC138, SRRT, CCDC81, TCF4, ATP2A3, UBR4, PRUNE2, SUN1, MYRIP, ZZZ3, PDE8B, LRATD1, MDH1B, SOX13, RBM47, ANAPC4, CEACAM21, ZNF346, ACTR5, MYC, ARID1A, FNTB, FUBP3, PCM1, IGF1R, RALGAPB, EP400, EBF3, P2RX5, PPP1R12B, ST3GAL4, RBM39, RSF1, CHD3, SHROOM2, SNX15, ATRX, ZFP91, EIF4G1, FCN1, CTF1, IRF7, GOT1L1, CNOT12, PRKAG2, CPSF4, PTPN7, OTUD4, SYTL3, STX4, STAB1, BSPRY, PLEKHA4, RGS14, RAD51C, SEC16B, UNC13B, HSPB7, BCAP29, CRIM1, FKBP7, FGD3, ZNF76, TMEM245, CLPTM1L, TRAM1, GALNT1, SUPT20H, NLRC5, IGDCC4, BMAL1, ATP13A2, FOXRED1, FUS, RNF25, HELZ, CYYR1, HID1, SLC8A3, GAB4, TMC8, ANKRD17, BEND7, WNK4, FSAF1, PABIR2, BAG3, PABPC1L, DENND6A, SMAD7, NKAPD1, EPHA3, PASD1, R3HDM1, DNAJC4, RAB11FIP3, ZSCAN18, SMG1, ITIH4, MARK1, PES1, DCTN2, TRAPPC8, SCUBE3, MCM6, CCDC18, ADPGK, KIF13B, TEX14, MCAM, BCL2L12, IFFO1, SCAF4, SPARC, NEURL4, IFT140, MAN2B2, UNC79, ABCB7, PATE3, TPCN1, CUL9, POP5, LAT, RIC3, CFAP206, ARHGAP33, EPHA5, EPAS1, TMEM25, PIK3R5, RGS20, SRCAP, MRPS10, ZNF782, NPTXR, TNS1, TFCP2, OBSCN, MYCBPAP, QPRT, FANCI, WAC, RPS6KA3, RMC1, SLC13A4, LY86, EIF4ENIF1, ARHGEF11, PCNX1, RPGR, TAF1, SOX6, PHRF1, SESTD1, REPS1
